Paper: PMC11535509
Gene lists read by software from the paper's tables and supplementary files (Rummagene). Names were converted to human gene symbols, whatever the organism studied; row order is not kept.

Column: 44318_2024_219_MOESM2_ESM.xlsx-Dataset_EV1-GeneName; 44318_2024_219_MOESM4_ESM.xlsx-Dataset_EV3-GeneName
Genes (94): ACACB, ACOT7, ACTB, ADCK2, AFG3L2, AK2, ALDH2, ATAD1, ATP5MJ, BCKDK, BNIP3L, CLPB, COX18, COX6C, COX7C, CUTA, CYB5B, DBT, DHRS2, DLD, DNAJC19, DUS2, ECHS1, EFHD1, FIS1, FOXO3, GHITM, GJA1, GK2, HIGD1A, HSPA1A, HSPB1, KIF1B, MCU, MCUB, MGST3, MICOS10, MICU1, MICU2, MICU3, MRPL12, MT-CO2, MTCH1, MTG2, MTIF3, MTRF1, MTUS1, NDUFA3, NDUFB10, NDUFS8, NME4, NT5DC3, OCIAD1, OCIAD2, OMA1, OSBPL1A, PARK7, PARL, PCK2, PDHB, PDHX, PET100, PGAM5, PHB2, PLGRKT, POLG2, PRELID1, PUS1, RAD51, RALA, REEP1, RNF5, SFXN3, SLC25A25, SMDT1, SMIM20, SPATA20, STOML2, TFAM, TIMM21, TIMM23, TMEM143, TMEM186, TMEM223, TMEM70, TMLHE, TOMM20, TOMM22, TRAK1, TRMT5, TUFM, WARS2, YME1L1, ZFYVE1

Column: 44318_2024_219_MOESM2_ESM.xlsx-Dataset_EV1-MCU_tag_Volcano_Interactor_A; 44318_2024_219_MOESM5_ESM.xlsx-Dataset_EV4-MCU_tag_Volcano_Interactor_A
Genes (30): ACACB, ADCK2, BNIP3L, COX18, ECHS1, EFHD1, FIS1, GJA1, GK2, HIGD1A, KIF1B, MCU, MCUB, MICOS10, MICU1, MICU2, MICU3, MRPL12, NME4, POLG2, PRELID1, PUS1, RAD51, SMDT1, SPATA20, TMEM143, TMEM186, TRAK1, TRMT5, WARS2

Column: 44318_2024_219_MOESM2_ESM.xlsx-Dataset_EV1-MCU_tag_Volcano_Interactor_B; 44318_2024_219_MOESM5_ESM.xlsx-Dataset_EV4-MCU_tag_Volcano_Interactor_B
Genes (44): ACACB, ADCK2, ALDH2, BNIP3L, COX18, DNAJC19, DUS2, ECHS1, EFHD1, FIS1, FOXO3, GJA1, GK2, HIGD1A, KIF1B, MCU, MCUB, MICOS10, MICU1, MICU2, MICU3, MRPL12, MTCH1, MTG2, NME4, OMA1, OSBPL1A, PARK7, PET100, POLG2, PRELID1, PUS1, RAD51, RNF5, SFXN3, SLC25A25, SMDT1, SPATA20, TFAM, TMEM143, TMEM186, TRAK1, TRMT5, WARS2

Column: 44318_2024_219_MOESM2_ESM.xlsx-Dataset_EV1-MCU_tag_localCorrelation_Interactor; 44318_2024_219_MOESM5_ESM.xlsx-Dataset_EV4-MCU_tag_localCorrelation_Interactor
Genes (64): ACACB, ADCK2, AFG3L2, ALDH2, ATAD1, ATP5MJ, COX18, COX6C, COX7C, CYB5B, DNAJC19, DUS2, ECHS1, EFHD1, FIS1, FOXO3, GHITM, GJA1, GK2, HIGD1A, KIF1B, MCU, MCUB, MGST3, MICU1, MICU2, MICU3, MRPL12, MTCH1, MTG2, MTIF3, MTRF1, MTUS1, NDUFB10, NDUFS8, NME4, NT5DC3, OCIAD1, OCIAD2, OMA1, PCK2, PET100, PGAM5, PLGRKT, PRELID1, PUS1, RAD51, RALA, REEP1, RNF5, SMDT1, SMIM20, TFAM, TIMM23, TMEM143, TMEM186, TMEM223, TMEM70, TOMM20, TOMM22, TRAK1, TRMT5, TUFM, WARS2

Column: 44318_2024_219_MOESM2_ESM.xlsx-Dataset_EV1-EMRE_tag_Volcano_Interactor_A
Genes (16): ACACB, ACOT7, DUS2, EFHD1, MCU, MCUB, MICU1, MICU2, PARL, PRELID1, SLC25A25, SMDT1, SPATA20, TMLHE, TRAK1, ZFYVE1

Column: 44318_2024_219_MOESM2_ESM.xlsx-Dataset_EV1-EMRE_tag_Volcano_Interactor_B
Genes (17): ACACB, ACOT7, DUS2, EFHD1, MCU, MCUB, MICU1, MICU2, MICU3, PARL, PRELID1, SLC25A25, SMDT1, SPATA20, TMLHE, TRAK1, ZFYVE1

Column: 44318_2024_219_MOESM2_ESM.xlsx-Dataset_EV1-EMRE_tag_localCorrelation_Interactor
Genes (23): ACACB, ACOT7, BCKDK, CLPB, DUS2, EFHD1, GHITM, MCU, MCUB, MICU1, MICU2, MICU3, MRPL12, PARL, PHB2, PRELID1, SLC25A25, SMDT1, STOML2, TIMM21, TMLHE, TRAK1, YME1L1

Column: 44318_2024_219_MOESM2_ESM.xlsx-Dataset_EV1-MCUB_tag_Volcano_Interactor_A
Genes (10): ACTB, ADCK2, CUTA, DHRS2, DUS2, EFHD1, HSPB1, MCUB, SPATA20, TMEM143

Column: 44318_2024_219_MOESM2_ESM.xlsx-Dataset_EV1-MCUB_tag_Volcano_Interactor_B
Genes (14): ACTB, ADCK2, AK2, CUTA, DHRS2, DUS2, EFHD1, GJA1, HSPB1, MCUB, MTG2, RAD51, SPATA20, TMEM143

Column: 44318_2024_219_MOESM2_ESM.xlsx-Dataset_EV1-MCUB_tag_localCorrelation_Interactor
Genes (13): ACTB, ADCK2, AK2, BCKDK, CUTA, DBT, DHRS2, DUS2, EFHD1, GJA1, HSPB1, MCUB, TMEM143

Column: 44318_2024_219_MOESM2_ESM.xlsx-Dataset_EV1-MCU_Correlation_Interactor
Genes (25): COX18, COX7C, CYB5B, GHITM, HIGD1A, HSPA1A, MCU, MCUB, MICU1, MICU2, MICU3, MT-CO2, MTUS1, NDUFA3, OCIAD2, OMA1, OSBPL1A, PARL, PRELID1, RAD51, SMDT1, STOML2, TIMM21, TRAK1, YME1L1

Column: 44318_2024_219_MOESM2_ESM.xlsx-Dataset_EV1-EMRE_Correlation_Interactor
Genes (24): CLPB, COX18, COX7C, CYB5B, DUS2, GHITM, HIGD1A, MCU, MCUB, MICU1, MICU2, MICU3, MTUS1, OCIAD2, OMA1, OSBPL1A, PARL, PRELID1, RAD51, SMDT1, STOML2, TIMM21, TRAK1, YME1L1

Column: 44318_2024_219_MOESM2_ESM.xlsx-Dataset_EV1-MCUB_Correlation_Interactor
Genes (14): BCKDK, DBT, DLD, DUS2, EFHD1, GHITM, MCU, MCUB, MICU1, MICU2, MICU3, PDHB, PDHX, SMDT1

Column: 44318_2024_219_MOESM3_ESM.xlsx-Dataset_EV2-GeneName
Genes (88): ACACB, ACOT7, ACTB, AFG3L2, AK2, ALDH2, ATAD1, ATP5MJ, BCKDK, BNIP3L, CLPB, COX18, COX6C, COX7C, CUTA, CYB5B, DBT, DHRS2, DLD, DNAJC19, DUS2, ECHS1, EFHD1, FIS1, FOXO3, GHITM, GJA1, HIGD1A, HSPB1, KIF1B, MCU, MCUB, MGST3, MICOS10, MICU1, MICU2, MICU3, MRPL12, MT-CO2, MTCH1, MTG2, MTIF3, MTRF1, MTUS1, NDUFA3, NDUFB10, NDUFS8, NME4, NT5DC3, OCIAD1, OCIAD2, OMA1, OSBPL1A, PARK7, PARL, PCK2, PDHB, PDHX, PGAM5, PHB2, PLGRKT, POLG2, PUS1, RAD51, RALA, REEP1, RNF5, SFXN3, SLC25A25, SMDT1, SMIM20, SPATA20, STOML2, TFAM, TIMM21, TMEM143, TMEM186, TMEM223, TMEM70, TMLHE, TOMM20, TOMM22, TRAK1, TRMT5, TUFM, WARS2, YME1L1, ZFYVE1

Column: 44318_2024_219_MOESM5_ESM.xlsx-Dataset_EV4-GeneName
Genes (244): ABCF2, ABL1, ACACB, ACAD11, ACBD3, ACCS, ACOT7, ACOT9, ADCK2, AFG3L2, AGTPBP1, AHCYL1, AKAP10, ALAS1, ALDH2, ANGEL2, ANK2, APTX, ARF5, ATAD1, ATAD3A, ATAD3B, ATP23, ATP5MJ, AURKA, AURKAIP1, BAX, BCKDK, BECN1, BNIP3L, CARS2, CASP8, CDK5RAP1, CFL1, CHCHD1, CIBAR1, CLPB, COASY, COX18, COX20, COX6C, COX7C, CRAT, CRY1, CYB5B, CYCS, DARS2, DBT, DCXR, DDX28, DDX3X, DHRS2, DHRS4, DIP2A, DLAT, DNAJC19, DNMT1, DPYSL4, DUS2, ECHS1, EFHD1, EHHADH, ELAC2, ENDOG, EXD2, EXOG, FARS2, FH, FIS1, FOXO3, GFM2, GHITM, GJA1, GK2, GOLPH3, GPAM, GPX1, GSTK1, GSTP1, GTPBP6, GUF1, HIGD1A, HSD17B10, HSPA1A, HSPA5, IDH2, IRF3, KIF1B, LIG3, LIPT2, LONP1, MAIP1, MALSU1, MCAT, MCCC1, MCU, MCUB, METTL15, METTL17, METTL8, MFF, MGST1, MGST3, MICOS10, MICU1, MICU2, MICU3, MMADHC, MPG, MRM2, MRM3, MRPL12, MRPL14, MRPS11, MRPS21, MRS2, MT-CO2, MTCH1, MTERF4, MTG1, MTG2, MTIF2, MTIF3, MTO1, MTRF1, MTUS1, MTX3, MYH9, NBR1, NDUFB10, NDUFB5, NDUFS8, NFU1, NIPSNAP1, NIPSNAP2, NIPSNAP3A, NME4, NME6, NOA1, NRP1, NSUN2, NSUN4, NT5DC3, NUBPL, NUDT6, OCIAD1, OCIAD2, OMA1, OPA1, OSBPL1A, OSGEPL1, PARG, PARK7, PARP1, PARS2, PC, PCK2, PDHB, PDHX, PDSS2, PET100, PGAM5, PHB1, PHB2, PHYH, PI4KB, PLGRKT, PNKD, PNKP, PNPLA8, POLDIP2, POLG, POLG2, PPIF, PRELID1, PRKCD, PTRH1, PTRH2, PUS1, PUSL1, PYCR1, PYCR2, RAB10, RAB11FIP5, RAB35, RAB5C, RAD51, RAF1, RALA, RECQL4, REEP1, RNASEH1, RNF5, RPP14, RXRA, SAR1A, SCCPDH, SFXN3, SHC1, SHMT2, SLC25A25, SLC25A6, SLC30A9, SMDT1, SMIM20, SOD2, SPATA20, SPHK2, STARD7, STK11, SUCLG1, SUPV3L1, SURF1, TACO1, TEFM, TFAM, TFB1M, TFB2M, TIMM23, TMEM126A, TMEM143, TMEM186, TMEM223, TMEM70, TMLHE, TOMM20, TOMM22, TRAF6, TRAK1, TRMT11, TRMT5, TRMT61B, TUFM, TXNDC12, UBE3B, UNG, VARS2, VIM, VRK2, WARS2, WASF1, WWOX, YBEY, ZFYVE1

Column: 44318_2024_219_MOESM5_ESM.xlsx-Dataset_EV4-shEMRE_Volcano_Interactor_A
Genes (14): COX20, DBT, DCXR, DHRS2, DLAT, ECHS1, EFHD1, MCU, MCUB, PDHB, PDHX, SMDT1, TMEM126A, TRAK1

Column: 44318_2024_219_MOESM5_ESM.xlsx-Dataset_EV4-shEMRE_Volcano_Interactor_B
Genes (15): COX20, DBT, DCXR, DHRS2, DLAT, ECHS1, EFHD1, MCU, MCUB, PDHB, PDHX, PHB2, SMDT1, TMEM126A, TRAK1

Column: 44318_2024_219_MOESM5_ESM.xlsx-Dataset_EV4-shEMRE_localCorrelation_Interactor
Genes (18): BCKDK, COX20, DBT, DCXR, DHRS2, DLAT, MAIP1, MCU, MCUB, MICU2, NDUFB5, PDHB, PDHX, PGAM5, PHB1, PHB2, TMEM126A, TRAK1

Column: 44318_2024_219_MOESM5_ESM.xlsx-Dataset_EV4-shMICU1_Volcano_Interactor_A
Genes (25): ACBD3, CYCS, DCXR, DHRS2, ECHS1, GK2, GPAM, MCU, MCUB, MMADHC, MTCH1, MYH9, NFU1, NIPSNAP3A, PET100, POLG2, RAD51, SMDT1, SPATA20, TMEM143, TMEM223, TMLHE, TRAK1, TXNDC12, WARS2

Column: 44318_2024_219_MOESM5_ESM.xlsx-Dataset_EV4-shMICU1_Volcano_Interactor_B
Genes (44): ACBD3, AFG3L2, APTX, ATAD3A, ATP23, CYCS, DCXR, DHRS2, ECHS1, FIS1, GK2, GPAM, MCU, MCUB, METTL17, MGST1, MGST3, MMADHC, MRPL12, MTCH1, MYH9, NFU1, NIPSNAP3A, NME4, NT5DC3, PET100, POLG2, PUS1, PUSL1, RAD51, REEP1, RXRA, SFXN3, SLC25A25, SMDT1, SPATA20, TMEM143, TMEM223, TMLHE, TRAK1, TXNDC12, VRK2, WARS2, WASF1

Column: 44318_2024_219_MOESM5_ESM.xlsx-Dataset_EV4-shMICU1_localCorrelation_Interactor
Genes (46): ACBD3, AFG3L2, ANK2, APTX, ATAD1, ATAD3A, ATP5MJ, CYB5B, CYCS, DCXR, DDX3X, DHRS2, ECHS1, FIS1, GK2, HSPA1A, HSPA5, MCU, MCUB, METTL17, MGST3, MICU1, MRPS21, MTCH1, MTUS1, MYH9, NDUFS8, NFU1, PET100, POLG2, RAD51, RALA, RNF5, RPP14, RXRA, SMDT1, SPATA20, TMEM223, TMLHE, TRAK1, TUFM, TXNDC12, VRK2, WARS2, WASF1, YBEY

Column: 44318_2024_219_MOESM5_ESM.xlsx-Dataset_EV4-shMICU2_Volcano_Interactor_A
Genes (27): ABL1, ACBD3, ADCK2, AFG3L2, COX20, DCXR, DHRS4, DNAJC19, FH, MCU, MCUB, MGST3, MICU1, MRPL12, MTUS1, MTX3, MYH9, NME4, PPIF, PRELID1, RAD51, SFXN3, SMDT1, SOD2, SPATA20, TMEM143, TRAK1

Column: 44318_2024_219_MOESM5_ESM.xlsx-Dataset_EV4-shMICU2_Volcano_Interactor_B
Genes (41): ABL1, ACACB, ACBD3, ACOT7, ADCK2, AFG3L2, BAX, COX18, COX20, CYCS, DCXR, DHRS4, DNAJC19, EXOG, FH, MCU, MCUB, MFF, MGST3, MICU1, MRPL12, MRPS21, MTUS1, MTX3, MYH9, NME4, PCK2, PGAM5, PPIF, PRELID1, RAB35, RAD51, RALA, SFXN3, SLC25A25, SMDT1, SOD2, SPATA20, TMEM143, TRAK1, TRMT61B

Column: 44318_2024_219_MOESM5_ESM.xlsx-Dataset_EV4-shMICU2_localCorrelation_Interactor
Genes (62): ABL1, ACBD3, ACOT7, ADCK2, AFG3L2, ARF5, ATAD1, ATAD3A, BAX, CFL1, COX18, COX20, CYCS, DCXR, DHRS4, DNAJC19, EXOG, FH, FIS1, HSD17B10, MAIP1, MCU, MCUB, MFF, MGST3, MICU1, MICU2, MRPL12, MRPS11, MRPS21, MT-CO2, MTUS1, MTX3, MYH9, NDUFB5, OCIAD1, OCIAD2, OSGEPL1, PGAM5, PHB2, PNKD, PPIF, PRELID1, PTRH2, PUS1, RAB10, RAB35, RAB5C, RAD51, RALA, SHMT2, SLC25A25, SLC25A6, SMDT1, SPATA20, SUCLG1, SURF1, TMEM143, TMEM70, TRAK1, TUFM, VIM

Column: 44318_2024_219_MOESM5_ESM.xlsx-Dataset_EV4-shMCUB_Volcano_Interactor_A
Genes (99): ABCF2, ACAD11, ACCS, ACOT9, AHCYL1, AKAP10, ANK2, ATAD3A, ATAD3B, AURKAIP1, CARS2, CASP8, CDK5RAP1, CHCHD1, CLPB, CRAT, CRY1, DIP2A, DUS2, EHHADH, ELAC2, ENDOG, EXD2, FARS2, FOXO3, GOLPH3, GPX1, GSTK1, GSTP1, GTPBP6, GUF1, IDH2, IRF3, LIG3, LIPT2, MALSU1, MCAT, MCU, METTL15, METTL17, METTL8, MICU1, MICU2, MICU3, MRM2, MRM3, MRS2, MTCH1, MTERF4, MTG1, MTG2, MTIF2, NBR1, NIPSNAP1, NIPSNAP2, NME6, NOA1, NRP1, NSUN4, NT5DC3, NUBPL, OSBPL1A, OSGEPL1, PARG, PARP1, PARS2, PC, PDSS2, PHYH, PI4KB, PNKP, PNPLA8, PTRH1, PUS1, PUSL1, PYCR1, RAB11FIP5, RECQL4, RNF5, RPP14, SCCPDH, SHC1, SMDT1, SPHK2, STARD7, SUPV3L1, TEFM, TFAM, TFB1M, TFB2M, TMLHE, TRAF6, TRAK1, TRMT11, TXNDC12, VARS2, WASF1, WWOX, ZFYVE1

Column: 44318_2024_219_MOESM5_ESM.xlsx-Dataset_EV4-shMCUB_Volcano_Interactor_B
Genes (133): ABCF2, ACAD11, ACCS, ACOT9, AFG3L2, AGTPBP1, AHCYL1, AKAP10, ALAS1, ANGEL2, ANK2, APTX, ATAD3A, ATAD3B, AURKA, AURKAIP1, CARS2, CASP8, CDK5RAP1, CHCHD1, CIBAR1, CLPB, CRAT, CRY1, DDX28, DDX3X, DIP2A, DNMT1, DPYSL4, DUS2, EHHADH, ELAC2, ENDOG, EXD2, FARS2, FOXO3, GFM2, GOLPH3, GPX1, GSTK1, GSTP1, GTPBP6, GUF1, IDH2, IRF3, KIF1B, LIG3, LIPT2, LONP1, MALSU1, MCAT, MCCC1, MCU, METTL15, METTL17, METTL8, MICU1, MICU2, MICU3, MPG, MRM2, MRM3, MRS2, MTCH1, MTERF4, MTG1, MTG2, MTIF2, MTO1, MTUS1, NBR1, NIPSNAP1, NIPSNAP2, NME6, NOA1, NRP1, NSUN2, NSUN4, NT5DC3, NUBPL, NUDT6, OSBPL1A, OSGEPL1, PARG, PARP1, PARS2, PC, PDSS2, PHYH, PI4KB, PNKP, PNPLA8, POLG, PRKCD, PTRH1, PUS1, PUSL1, PYCR1, PYCR2, RAB11FIP5, RAF1, RECQL4, RNASEH1, RNF5, RPP14, RXRA, SCCPDH, SHC1, SLC25A25, SMDT1, SPHK2, STARD7, STK11, SUPV3L1, TACO1, TEFM, TFAM, TFB1M, TFB2M, TMEM143, TMLHE, TRAF6, TRAK1, TRMT11, TXNDC12, UBE3B, UNG, VARS2, WARS2, WASF1, WWOX, YBEY, ZFYVE1

Column: 44318_2024_219_MOESM5_ESM.xlsx-Dataset_EV4-shMCUB_localCorrelation_Interactor
Genes (136): ABCF2, ACAD11, ACCS, ACOT9, AFG3L2, AGTPBP1, AHCYL1, AKAP10, ALAS1, ANGEL2, ANK2, APTX, ATAD3A, ATAD3B, AURKA, AURKAIP1, BECN1, CARS2, CASP8, CDK5RAP1, CIBAR1, CLPB, COASY, CRAT, CRY1, DARS2, DDX28, DDX3X, DIP2A, DNMT1, DPYSL4, DUS2, EHHADH, ELAC2, EXD2, FARS2, FOXO3, GFM2, GOLPH3, GSTK1, GSTP1, GTPBP6, GUF1, IDH2, IRF3, KIF1B, LIG3, LIPT2, LONP1, MALSU1, MCAT, MCCC1, MCU, METTL15, METTL17, METTL8, MICU1, MICU2, MICU3, MPG, MRM2, MRM3, MRPL14, MRPS21, MRS2, MTCH1, MTERF4, MTG1, MTG2, MTIF2, MTIF3, MTO1, MTUS1, NBR1, NDUFS8, NIPSNAP1, NIPSNAP2, NME6, NOA1, NRP1, NSUN2, NSUN4, NT5DC3, NUBPL, OPA1, OSBPL1A, OSGEPL1, PARG, PARP1, PARS2, PC, PDSS2, PHYH, PI4KB, PNKP, PNPLA8, POLDIP2, POLG, PTRH1, PUS1, PUSL1, PYCR1, PYCR2, RAB11FIP5, RAF1, RECQL4, RNASEH1, RNF5, RPP14, SAR1A, SCCPDH, SHC1, SLC25A25, SLC30A9, SMDT1, SPHK2, STARD7, SUPV3L1, TACO1, TEFM, TFAM, TFB1M, TFB2M, TMEM143, TRAF6, TRAK1, TRMT11, UBE3B, UNG, VARS2, VRK2, WARS2, WASF1, WWOX, YBEY, ZFYVE1

Column: 44318_2024_219_MOESM5_ESM.xlsx-Dataset_EV4-MCU_Correlation_Interactor
Genes (20): COX18, COX7C, CYB5B, GHITM, HIGD1A, HSPA1A, MCU, MCUB, MICU1, MICU2, MICU3, MT-CO2, MTUS1, OCIAD2, OMA1, OSBPL1A, PRELID1, RAD51, SMDT1, TRAK1
